Paper: PMC10842760 (part 8 of 8)
Gene lists read by software from the paper's tables and supplementary files (Rummagene). Names were converted to human gene symbols, whatever the organism studied; row order is not kept.

Column: NIHMS1954806-supplement-8.xlsx-superenhancers_HCC3153_wt_short-closest_gene
Genes (1020): ABCC2 ABHD10 ABHD15 ABHD5 ABTB3 ACKR3 ACTBL2 ACVR1 ADAM12 ADAMTS4 ADAMTS6 ADAMTS9 ADAMTSL1 ADAT2 ADCY9 ADGRA2 ADGRE5 ADGRF1 ADGRG1 ADGRL2 ADORA2A ADORA2B ADRA1B ADRB2 ADRM1 ADSS1 ADTRP AEN AGAP1 AGR2 AGR3 AGTR1 AKR1B15 AKR1C1 AKT3 ALDH3A2 ALPP ALX4 AMBRA1 AMD1 ANAPC11 ANGPT1 ANK1 ANK3 ANKH ANKRD1 ANKRD10 ANKRD13A ANKRD2 ANKRD46 ANKRD50 ANXA2 AP1S3 AP5B1 APP AQP1 AQP3 ARHGAP12 ARHGAP18 ARHGAP21 ARHGAP22 ARHGAP8 ARHGDIA ARHGEF16 ARHGEF28 ARHGEF37 ARL14 ARL4C ARRDC3 ARRDC4 ASAP1 ASAP2 ASCC2 ATF1 ATF7IP ATP1A1 ATP6V1G3 ATP8B1 ATP9A ATXN2L AVEN AXL B3GALT5 B3GNT3 B4GALT5 BAK1 BARX2 BASP1 BBS12 BCKDHB BCL11A BCL2L14 BCL6 BEGAIN BEND3 BEND6 BGN BHLHE40 BHLHE41 BICD2 BIRC3 BMAL2 BMF BMP10 BMPER BPGM BRD1 BRF2 BRI3 BTC BUB3 BZW1 C10orf67 C11orf58 C11orf91 C1QTNF6 C1orf116 C21orf58 C2CD3 C5orf46 C6orf141 C9orf152 CABLES1 CAMK2N1 CAMTA1 CAPN9 CAPS CAPSL CAPZB CASP8 CASZ1 CAV3 CAVIN3 CCBE1 CCDC12 CCDC47 CCDC57 CCDC71L CCDC81 CCDC85C CCDC91 CCL2 CCL28 CCN4 CCN5 CCND1 CD164 CD180 CD22 CD274 CD44 CD70 CD82 CD83 CDA CDH11 CDH5 CDK14 CDK17 CDK6 CDKAL1 CDKN2B CDR2 CDS1 CEBPD CELSR2 CEP170 CEP290 CEP295NL CEP70 CHI3L1 CHSY1 CIMIP1 CIRBP CLCN7 CLDN14 CLDN24 CLEC3B CLIC5 CLINT1 CLIP4 CLK4 CLMP CLOCK CLPSL1 CLSTN1 CLTB CMIP CNNM4 COL12A1 COL13A1 COL18A1 COL1A1 COL1A2 COL9A3 COLGALT2 COPS8 COQ2 COQ5 CORO1C CP CPQ CRABP2 CREB1 CRISPLD2 CST6 CTBP1 CTCF CTIF CTNNB1 CTNND1 CTSL CUBN CUL4A CUX1 CUX2 CX3CL1 CXCL8 CYB5R3 CYCS CYP24A1 CYP27C1 CYSRT1 DAB2 DAP DAPK1 DAW1 DCBLD1 DCBLD2 DDB2 DDIT4 DDR2 DDX3X DENND2A DENND2B DENND3 DGLUCY DHRS2 DIP2B DIXDC1 DMRTA1 DNAAF2 DNAJC15 DNAJC5B DNMBP DOCK2 DPP9 DPT DPYSL2 DSG3 DST DTX4 DTYMK DUSP4 DUSP5 DUSP7 DUT DVL1 DYNC1H1 DYNLT1 DYRK1A E2F3 ECT2L EDN2 EEA1 EEF1D EFNB1 EFTUD2 EIF2B2 ELF3 ELF5 ELK3 ELOVL6 EML1 EN1 ENTPD2 EPAS1 EPB41L1 EPB41L2 EPB41L4A EPC2 EPHX1 EPS8L3 ERCC6 ERRFI1 ERVFRD-1 ETV4 EXT1 EYA2 F2RL1 F3 F8A2 FAAP20 FAIM2 FAM133B FAM178B FAM9C FASTK FBLIM1 FBN1 FBP1 FBXL5 FBXO32 FCRLB FEZ2 FGF2 FGFBP1 FGFR2 FHIP2A FIBP FIGN FJX1 FLII FLNB FLT1 FMN2 FMO1 FNBP1 FOS FOXD1 FOXK1 FOXO6 FOXQ1 FOXS1 FPR3 FRMD4A FRMD6 FSCN1 FST FTO FXYD2 FYB1 FZD2 GABRP GADD45A GADD45G GALNT10 GALNT15 GALNT17 GALNT5 GAP43 GARIN4 GARRE1 GBX2 GCLM GFOD1 GJB3 GJC1 GJC3 GLI2 GLI3 GLS GNB1L GNLY GNRH1 GOLM1 GPC1 GPC6 GPCPD1 GPR17 GPR78 GPR84 GPR87 GPT GREM2 GRHL3 GRIN1 GRIN2A GSDMC GSK3B GSN GTF2IRD1 GTSF1L HACL1 HAO1 HAS3 HERC4 HES5 HINT3 HIPK2 HIVEP3 HLA-DRB3 HMGA1 HMGA2 HMGCS2 HMGN4 HMOX1 HNMT HNRNPAB HNRNPUL1 HOPX HRCT1 HRH1 HRK HROB HS3ST1 HSF1 HSPG2 HTR1B IDO1 IER5L IFITM10 IFNGR2 IGF1 IGF2BP2 IGFBP3 IL12RB2 IL17B IL18 IL1R1 IL1RAP IL20RB IL24 IL34 IL4R IL7R INAFM2 INAVA INHBB INSIG1 INSIG2 IQSEC1 IRAK1 IRAK1BP1 IRF2BPL IRF6 IRS1 ITGB2 ITGB3 ITGB4 ITGB5 ITGBL1 ITPR2 JADE1 JCAD JDP2 JRK KANK4 KATNIP KCNE4 KCNIP3 KCNK5 KCNS2 KCTD1 KCTD10 KCTD3 KDR KIAA1755 KIF25 KIRREL1 KLF10 KLF4 KLF5 KLHL29 KMT2D KMT5A KPNA7 KRABD2 KRR1 KRT13 KRT14 KRT6A KRTAP4-7 KYNU LAD1 LAMB1 LAMP5 LAPTM4A LARP1 LBH LCN2 LDLRAD4 LETM2 LGALS3 LGMN LHFPL2 LIME1 LIMK1 LIMK2 LIMS1 LIPE LMNA LONP2 LONRF3 LOXL1 LOXL3 LOXL4 LPIN2 LPIN3 LRFN4 LRP8 LRRC32 LRRN2 LSM7 LTBP3 LURAP1L LY6D LYRM1 LYVE1 LYZL1 LYZL2 MAB21L4 MACF1 MAEA MAL MALT1 MAP3K13 MAP3K20 MAP4K4 MAP4K5 MARVELD1 MAT2B MB MB21D2 MBOAT1 MCF2L2 MDFI MDM4 ME3 MECOM MECR MEF2A MET MFSD12 MFSD2A MGAT1 MINK1 MIS18BP1 MISP MMP20 MMP7 MMUT MOK MPZL2 MROH2B MROH9 MRPL19 MRPL52 MRPS10 MRPS22 MRPS30 MSANTD3 MSI2 MTA3 MTAP MTCL1 MTCL2 MTMR1 MTMR12 MTMR2 MTUS1 MUC1 MYEOV MYL2 MYO10 MYOF MYOZ3 MYPN NANS NAP1L4 NAXD NBPF15 NBPF9 NCEH1 NCKAP5 NCOA2 NCOR2 NDRG1 NDUFV2 NECTIN4 NEDD4L NEGR1 NES NEURL1 NFE2L3 NGF NID1 NID2 NIPAL4 NIPSNAP2 NLRC5 NLRP10 NMRAL1 NMT2 NNMT NOG NOL4L NOM1 NPAS3 NPEPPS NPR3 NPY4R NR2E3 NR2F2 NR3C1 NREP NSMAF NSMCE2 NSMF NTN4 NTSR1 NUAK1 NUAK2 NUP50 ODAD2 OGDH OPA3 OPN1LW OPN4 OR1I1 OSBPL3 OSR2 OTUD1 OXR1 PABPC1 PADI2 PALLD PANK4 PARD3B PARVB PBOV1 PBX1 PC PCDHGC5 PDCD1LG2 PDE1C PDE4DIP PDE5A PDE6A PDGFA PDGFC PEG10 PER2 PEX10 PHACTR1 PHACTR4 PHF19 PHLDA1 PHLDB1 PHLPP1 PHYKPL PI16 PIK3C2B PIK3R1 PITPNB PITPNM2 PKIG PKP1 PLA2G4E PLA2G6 PLAAT2 PLAAT4 PLAC9 PLCB4 PLEKHA7 PLEKHF1 PLEKHG3 PLEKHG4B PLEKHG7 PLPP1 PLXDC2 PLXNA2 PNMA2 PNPLA2 PNRC1 PODXL POLA2 POLI POU2F2 PPARG PPARGC1B PPCDC PPFIBP2 PPIF PPM1H PPP1R36 PPP3CA PPP4R1 PPTC7 PRCD PREP PRKAG2 PRKCA PRKCD PRLR PROM1 PROSER2 PRPSAP1 PRR5L PRR7 PRRX1 PRSS12 PRSS23 PRTG PSG1 PSG11 PSG2 PSG5 PSG7 PSTPIP2 PTHLH PTK2B PTPN2 PTPRE PTPRM PTPRO PTTG2 PUF60 PUM3 PUS10 PXDN PYDC2 QSOX1 RAB11FIP3 RAB40AL RAD23B RAD51B RAET1E RAMP1 RANBP3L RANGAP1 RAP1GAP2 RAP2B RAPGEF2 RAPGEF3 RARA RARG RARRES1 RASA3 RASSF5 RBFOX2 RBM38 RBPMS RCAN1 RCCD1 RERG RETREG1 REXO1 RFFL RFX8 RGMB RHBDD3 RHEB RHOBTB3 RHOD RIN2 RIOK3 RIPK2 RIPOR2 RNASEH1 RNF126 RNF182 RNF213 RNF216 ROBO4 ROCK1 ROPN1 ROS1 RPL18A RPL31 RPL39L RRBP1 RREB1 RRM2 RTKN2 RTL10 RTN4 S100A2 S100P S1PR3 SACK1A SACK1B SAMD4A SAT1 SBK3 SCAND1 SCARB1 SCGB1A1 SCIMP SCPEP1 SDC4 SEC63 SELENOT SEMA3A SEMA4B SEPHS1 SERINC5 SERP2 SFN SGIP1 SH2B2 SH2B3 SH2D4A SH3BP2 SH3RF2 SHB SIM2 SIRPB1 SIRPD SKIDA1 SLC11A2 SLC13A2 SLC17A5 SLC1A3 SLC1A5 SLC25A25 SLC28A1 SLC2A9 SLC30A1 SLC30A8 SLC35F6 SLC39A4 SLC44A1 SLC44A3 SLC45A4 SLC47A2 SLC4A11 SLC4A7 SLC4A8 SLC75A1 SLC7A1 SLC9A8 SLCO3A1 SLFN5 SLIT2 SMAD7 SMARCA2 SMIM18 SMPD3 SMS SMURF1 SMURF2 SMYD2 SMYD3 SNAI2 SNTB1 SNX9 SOCS3 SOCS6 SORT1 SOX13 SOX2 SPANXN1 SPATS2L SPECC1L SPIDR SPINK4 SPIRE1 SPMIP3 SPNS2 SPNS3 SPOCK2 SPP2 SPRED1 SPRY1 SPRY2 SPTSSA SQSTM1 SRCIN1 SREBF2 SRP9 SRSF3 SSBP2 SSBP3 SSPN ST14 ST3GAL1 ST8SIA6 STAC2 STARD13 STAT5A STC2 STK11 STK38L STMND1 STON2 STRA6 STRN4 SULF1 SUPT3H SUSD1 SUSD2 SUSD6 SYCP2 SYN3 SYNC SYNM SYT2 SYT8 TACSTD2 TANC1 TARS1 TBC1D10A TBC1D2 TBC1D8 TBX18 TCIM TCP11 TCP11L1 TEX2 TFAP2C TFEB TFPI TGFB3 TGFBI TGFBR1 TGFBR2 TGFBR3 TGIF1 TGM2 TH THBS1 THUMPD2 TIGD6 TIMP3 TIMP4 TIPARP TJP3 TK2 TLR5 TM4SF19 TMC5 TMEM144 TMEM14C TMEM156 TMEM165 TMEM170B TMEM238 TMEM52B TMEM80 TMEM8B TMEM92 TMTC2 TNFRSF11B TNFSF18 TNS3 TOM1L2 TP63 TPBG TPTE TRAF2 TRAF3IP2 TRAF5 TRAF6 TRHDE TRIB1 TRIM25 TRIM29 TRIM47 TRIM55 TRIM56 TRIO TRIOBP TRMT1 TRPS1 TSPAN14 TSPAN2 TSPAN8 TSPAN9 TTLL11 TTPAL TUBB6 TXNIP TXNRD1 TYMP UBE2I UBE2R2 UBL4B UGCG UGT1A6 UNC13D UNC5C UPK1B UPP1 USP17L10 USP31 UST VAMP3 VANGL1 VDAC1 VEGFC VGF VIPR1 VIT VWA2 VWF WASHC5 WDR75 WFDC3 WNT5A WNT7A WWC1 WWTR1 XCR1 XXYLT1 YJU2B ZBED2 ZC3H12C ZC3H18 ZCCHC2 ZCCHC24 ZFAND2A ZFTA ZMIZ2 ZMYND11 ZNF133 ZNF276 ZNF367 ZNF398 ZNF431 ZNF444 ZNF552 ZNF608 ZNF704 ZNF860 ZP4 ZPLD1 ZXDA ZXDB ZZZ3

Column: NIHMS1954806-supplement-8.xlsx-superenhancers_HCC3153_dH3_shor-closest_gene
Genes (554): ABHD10 ABHD5 ABTB3 ACAA2 ACBD5 ACTL7B ADAMTS4 ADAMTS6 ADAMTSL1 ADCY9 ADGRA2 ADGRL2 ADORA2B ADRA1B ADRB2 ADTRP AJM1 AJUBA AKR1C1 AKR1C2 AKT3 ALDH3A2 AMD1 AMER3 ANGPT1 ANK3 ANKRD46 ANKRD50 AP1S3 APP ARAP3 ARHGAP18 ARHGAP21 ARHGAP22 ARHGEF2 ARHGEF37 ARHGEF40 ARID1B ARL14 ARMC5 ARTN ASAP1 ATP1A1 ATP6V1G3 ATP8B1 BCKDHB BCL6 BCOR BLCAP BMAL2 BMF BMP10 BMPER BTBD3 BTC C10orf67 C11orf58 C11orf91 C1QTNF1 C1QTNF6 C6orf141 C8orf48 C9orf85 CA12 CAMK2N1 CAPN9 CAPSL CARD9 CASZ1 CAV2 CAVIN2 CCBE1 CCDC12 CCDC71L CCDC85C CCN2 CD180 CD274 CD28 CD82 CD83 CD93 CDC42EP3 CDC7 CDCA4 CDH5 CDK5 CDKN2C CEP290 CEP70 CFAP126 CHAC1 CLDN14 CLEC14A CLIC5 CLPSL1 CNBP CNOT12 COL12A1 COL13A1 COL1A1 COL1A2 COMMD3 COQ2 COQ5 CREB3L1 CRISPLD2 CRPPA CTIF CTNNB1 CTNNBIP1 CXXC5 DCBLD2 DDIT4 DENND2A DENND3 DHCR24 DIXDC1 DLX1 DLX4 DNAI4 DNAJC5B DNMBP DTX4 DUSP4 DUT DYNC1H1 EDN2 EEA1 EEF1A1 EFEMP1 EFNB2 EFR3A EGFR EIF4G3 ELF3 ELF4 EN1 EPB41L1 EPHX1 ERCC6 EXT1 EYA2 F3 FAM178B FAM20C FBLN1 FBRS FBXO32 FCGR2A FGF9 FGFBP1 FMN2 FNBP1 FOXD1 FOXO6 FOXS1 FRMD5 FST FTL FZD7 GAS6 GBX2 GDNF GJB3 GJC1 GLIS1 GLIS2 GNAQ GNRH1 GPCPD1 GPR135 GPR137 GPR78 GPR87 GRAMD2A GREM2 GRHL3 GSE1 GSK3B GTF2IRD1 GULP1 HACL1 HAO1 HCAR2 HDIP1 HERC3 HERC4 HES1 HES2 HIC1 HINT3 HIVEP2 HIVEP3 HLA-DRB3 HMGA2 HOXA1 HOXA11 HOXA6 HS3ST1 HSPG2 HYAL2 IER5L IFITM10 IFNGR2 IGF2BP2 IGFBP1 IGFBP4 IL24 IL4R IL7R INAVA INHBB INSIG2 IRAG1 IRAK2 IRF2BPL IRS1 ITGA11 ITGA5 ITGB1BP1 ITGB4 ITGBL1 JADE2 JCAD KCNS1 KCNS2 KCTD18 KDM7A KIAA0232 KIRREL1 KLF2 KLF4 KLHDC2 KLHL15 KLHL29 KPNA7 KRT13 KRT14 KRT16 KRTAP4-7 LAMB1 LAPTM4A LBH LBR LCN2 LDLRAD4 LETM2 LFNG LIMA1 LIMK1 LIPE LITAF LOXL1 LOXL4 LRIG3 LRRC1 LSM3 LTBP3 LURAP1L LY6D LZTS2 MACF1 MAL MALT1 MAP3K20 MAP4K4 MAP6D1 MARCKSL1 MB21D2 MCC MDFI MDM4 ME3 MECR MEF2A MELTF METTL4 MEX3C MGARP MICALL1 MIS18BP1 MISP3 MLIP MMP20 MPP7 MPZL1 MROH9 MRPS10 MRPS22 MSI2 MSN MTAP MTMR12 MTMR4 MUC1 MUSK MYH9 MYL12A MYL2 MYOZ3 MYPN NACC2 NCOR2 NEDD4 NEDD9 NENF NES NFX1 NGF NID1 NID2 NLRC5 NLRP10 NMRAL1 NMT2 NOG NOL4L NPR3 NPW NPY4R NR2E3 NR2F2 NSMAF NT5DC2 NXNL2 OPA3 OPN1LW OPTC OXTR PAK6 PALM2AKAP2 PARD3 PAX7 PBDC1 PBOV1 PBX1 PCMTD1 PDCD1LG2 PDE1C PDLIM1 PER2 PHACTR4 PHF12 PHLDA1 PHYKPL PIK3CG PIK3R1 PITPNM2 PKIG PKP1 PLA2G2C PLA2G6 PLAAT2 PLEKHA7 PLEKHG3 PLPP1 PLXDC2 PLXNA2 PNMA1 PNPLA3 PPARD PPCDC PPIF PPM1H PPP1R9A PPP1R9B PRDM8 PRKCD PROM1 PRRX1 PSG1 PSG11 PSG2 PSG7 PSME4 PSTPIP2 PTCD2 PTPN3 PTPRJ PUM3 PXDN PYDC2 RAB24 RAB34 RAB40AL RAD18 RAD51B RAP1GAP RAP1GAP2 RARG RASA4B RBM38 RBPMS RC3H2 RCAN1 RETREG1 RGMB RHOBTB3 RICTOR RIPK2 RNF115 RNF187 RNF44 RPL18A RPL22L1 RPL27A RPS6KA1 RUNX1 S100P SACK1A SACK1B SAT1 SBK3 SCAND1 SCARB1 SDC4 SEMA3A SERINC5 SH2B2 SH3BP2 SH3RF2 SHISA9 SIK1 SIM1 SIPA1L2 SIRPD SLC17A5 SLC29A1 SLC35C1 SLC35F6 SLC38A4 SLC44A1 SLC47A2 SLIT2 SMC4 SMN1 SNTB1 SOX2 SOX4 SPANXN1 SPINK4 SPIRE1 SPOCK2 SPP2 SPPL3 SPRY1 SRGAP2C SSUH2 ST14 ST6GALNAC2 ST8SIA1 ST8SIA6 STAC2 STAM STK17A STK3 STMND1 STXBP5 SUPT3H SUSD2 SYN3 SYNM SYT8 TACSTD2 TBC1D2 TBL1X TBX18 TBX3 TCEA1 TCIM TEN1 TFAP2C TFEB TFPI TGFBR2 TGFBR3 TGIF1 TGM2 THUMPD3 TIGD6 TIPARP TJP3 TLX1 TMC1 TMC5 TMEM156 TMEM170B TMEM259 TMEM45B TMEM52B TMEM92 TMTC2 TMTC3 TNFRSF11B TNFSF18 TNIP1 TNS2 TOP2B TPBG TRAF6 TRDMT1 TRERF1 TRHDE TRIB1 TRIM29 TRIM55 TRIOBP TRPC4 TRPS1 TSEN2 TSPAN14 TSPAN15 TSPAN2 TTC8 TTLL11 TXNRD1 UBALD1 UGCG ULK1 UNC5C UPK1B VAMP3 VANGL1 VEGFC VEZF1 VGF VIPR1 WDR75 WFDC3 WNK1 WNT11 WNT7A WWC1 WWTR1 XKR3 ZBED2 ZBTB16 ZC3H12C ZCCHC24 ZDHHC5 ZFR ZNF133 ZNF366 ZNF431 ZNF444 ZNF608 ZNF628 ZNF655 ZNF704 ZPLD1 ZSWIM6 ZXDA ZZZ3

Column: NIHMS1954806-supplement-8.xlsx-superenhancers_HCC3153_dH3_long-closest_gene
Genes (1231): ABCA4 ABCC2 ABHD10 ABHD5 ABI3BP ABTB1 ABTB3 ACOT6 ACSF2 ACTB ACTBL2 ACTL7B ACTN1 ACTR6 ADAMTS14 ADAMTS15 ADAMTS2 ADAMTS4 ADAMTS6 ADAMTSL1 ADAP1 ADCY9 ADGRG1 ADGRL2 ADRA1B ADRB2 ADTRP AGAP3 AGFG2 AGO2 AJM1 AJUBA AKAP10 AKIP1 AKR1E2 AKT3 ALDH1A3 ALDH3A2 ALDH3B1 ALDH3B2 ALPP ALS2CL ALX4 AMBRA1 AMD1 AMN1 ANGPT1 ANK3 ANKH ANKRD1 ANKRD13A ANKRD2 ANKRD50 ANKRD55 ANTXRL ANXA1 ANXA2R ANXA3 AP1S3 AP2M1 APBB2 APCDD1 APOL6 APP ARAP3 ARHGAP12 ARHGAP18 ARHGAP21 ARHGAP22 ARHGAP23 ARHGAP29 ARHGAP8 ARHGEF12 ARHGEF17 ARHGEF18 ARHGEF2 ARHGEF28 ARHGEF40 ARID1B ARK2C ARL14 ARMC5 ARPC5 ARRDC1 ARRDC4 ART4 ASAP1 ASAP2 ASB7 ASCL5 ASF1A ASS1 ATF4 ATG5 ATG7 ATL2 ATOX1 ATP10D ATP5MG ATP6V0A4 ATP6V1G3 ATP8B1 ATXN10 AUH AVEN AXIN2 B3GNT3 B3GNT5 BAK1 BASP1 BATF BAZ1A BBS12 BCAP29 BCAR1 BCKDHB BCL11A BCL11B BCOR BGN BHLHE41 BIK BIRC3 BMAL2 BMF BMP10 BMP4 BMPER BNC1 BPGM BRD4 BTBD3 BTC BZW1 C10orf67 C11orf58 C11orf91 C15orf62 C17orf67 C1QTNF6 C1orf105 C1orf174 C6orf132 C6orf141 C9orf85 CA12 CAB39 CABLES1 CALML5 CAMK2D CAMK2N1 CAMTA1 CAPN9 CAPNS1 CAPSL CARD9 CARHSP1 CAST CASZ1 CAV2 CAVIN2 CBX4 CCDC71L CCN2 CCN5 CCNYL1 CD180 CD200 CD22 CD274 CD28 CD47 CD82 CD83 CD93 CDA CDC42EP3 CDC6 CDC7 CDH1 CDH11 CDH3 CDH5 CDH6 CDK1 CDK17 CDK5 CDKN2C CDS1 CEACAM3 CEBPB CEBPD CFAP184 CFL1 CGN CHAC1 CHCHD4 CHD9 CHML CHMP1B CHRDL2 CHSY1 CIDEA CIRBP CITED4 CLDN23 CLDN24 CLDN4 CLIC4 CLIC5 CLIP4 CLK4 CLMP CLPSL1 CLSTN1 CMBL CMTM7 CNOT8 COA7 COL11A1 COL13A1 COL17A1 COL18A1 COL1A1 COL1A2 COL3A1 COL6A2 COMMD3 COPS8 COQ2 COQ5 CORO1A CORO1C CORO2B CP CPEB3 CPNE4 CPQ CRACDL CREB3 CREB3L1 CRIP2 CRISPLD2 CRPPA CRTAM CSGALNACT1 CSNK1A1L CST6 CTDSP2 CTIF CTNNB1 CTNNBIP1 CUBN CWH43 CX3CL1 CXXC5 CYB561 CYCS CYP24A1 CYRIA CYTH1 CYTH3 DAD1 DAGLA DAGLB DALRD3 DAW1 DCBLD2 DCUN1D2 DDX47 DEFB115 DENND2A DENND3 DERA DIP2B DIPK2A DIXDC1 DKK3 DKK4 DLC1 DLG5 DLX1 DLX4 DLX5 DNAI4 DNAJB1 DNAJB6 DNAJC5B DNMBP DOCK2 DOCK5 DOCK7 DPYSL2 DSG3 DST DTX4 DUOX1 DUSP4 DUT DVL1 DYNC1H1 DYNLT4 ECHDC3 EDIL3 EDN2 EFNA2 EFNA5 EFNB2 EFR3A EGFR EHF EID3 EIF2B2 EIF4B ELF1 ELF4 ELFN1 ELK3 EMP1 EN1 ENAH EPHX1 EPS15 ERBB3 ERCC6 EREG ERLN ERMP1 ERP27 ESR1 ESX1 ETFA ETHE1 ETV3 ETV4 EXOC3L4 EXT1 EYA2 F11R F2RL1 F3 F8A2 FAAP20 FAM110C FAM133B FAM151B FAM180A FAM20C FAM222B FAM25C FAM43A FAT1 FBLIM1 FBLN1 FBN1 FBP1 FBRS FCGR2A FCRLB FEM1B FGD2 FGD4 FGD6 FGF5 FGF9 FGFBP1 FGFR2 FGFR3 FHIP2A FHIT FHL2 FHL3 FHOD3 FIGNL2 FLNA FLRT2 FMN2 FNBP1 FNDC3B FOSL2 FOXA1 FOXD1 FOXO1 FOXO3 FOXO6 FOXQ1 FOXS1 FPR3 FRMD4A FRMD5 FSCN1 FST FURIN FXYD2 FXYD5 FYB1 FZD1 FZD7 GABRE GABRP GALNT10 GALNT3 GAMT GAP43 GARRE1 GAS6 GBE1 GCNT2 GCNT3 GDA GDF15 GDNF GFOD1 GJB3 GJC1 GJC3 GLIS1 GLIS3 GLS GLTP GNAI2 GNAQ GNB1L GNE GPR78 GPR87 GRAMD1B GREM2 GRHL2 GRHL3 GSDMC GSDME GSK3A GSK3B GSN GSR GSTP1 GUCY1A1 GUK1 GULP1 GYPC H3C14 H4C14 HAO1 HAPLN1 HAS3 HCAR2 HEBP2 HEG1 HERC3 HERC4 HGFAC HIC1 HINT1 HINT3 HIPK2 HIVEP2 HIVEP3 HKDC1 HMGA1 HMGA2 HMOX1 HNMT HNRNPAB HOPX HOXA1 HOXA11 HOXA7 HOXB1 HRCT1 HS3ST1 HS3ST3B1 HSF1 HSPA6 HSPBAP1 HSPG2 HTR1B HUNK ICE1 IDH2 IER5L IFFO2 IFITM10 IFITM2 IGF1 IGFBP1 IGFBP4 IGSF23 IL17B IL18 IL4R IL7R IMPA2 INAVA INHBA INHBB INO80C INPP4B INSIG1 INSIG2 IPO7 IQSEC1 IRAG1 IRAK1 IRAK1BP1 IRAK2 IRF2BPL IRF6 IRS2 IRX1 IRX3 ISL1 ITGA11 ITGA2 ITGA5 ITGA6 ITGB5 ITGB8 ITGBL1 ITPRIPL2 JADE2 JCAD KAT14 KCNH3 KCNIP3 KCNK3 KCNS1 KCNS2 KCTD10 KCTD18 KCTD3 KCTD4 KDM2A KDM5B KDM7A KIAA0040 KIAA1755 KICS2 KIF13A KIF25 KIF3C KIRREL1 KLF12 KLF13 KLF3 KLF4 KLF6 KLF7 KLF9 KLHDC2 KLHL15 KLHL21 KLHL29 KLK10 KLK6 KMT5A KPNA7 KRABD2 KRT18 KRT23 KRT78 KRT8 KRTAP4-7 KYAT1 L3HYPDH LAD1 LAMB1 LAMC1 LAMC2 LARP1 LBR LDLR LDLRAD3 LDLRAD4 LETM2 LFNG LGALS1 LGMN LHFPL7 LIF LIMA1 LIMCH1 LIPG LIPH LMTK3 LOXL1 LOXL4 LRATD2 LRIG3 LRRC1 LRRC32 LRRC3C LRRN2 LRTM1 LSM3 LTBP2 LTBP3 LURAP1L LUZP1 LVRN LY6D LYPD6B LYST LYVE1 LZTS2 MAB21L4 MACF1 MAL MAL2 MALT1 MAML3 MAMLD1 MAOA MAP2K1 MAP3K13 MAP3K20 MAP4K4 MAP6D1 MAPKBP1 MARCKSL1 MARVELD1 MB MB21D2 MBNL1 MC1R MCC MCF2L2 MCHR1 MDFI MDM4 MEAK7 MEF2A MEF2D MELK MELTF MESP1 MET METRNL METTL2B METTL4 MGARP MGLL MID1 MINK1 MIS18BP1 MISP MMP20 MMUT MNT MOK MPP7 MPZL1 MPZL2 MRC2 MREG MROH2B MROH6 MROH9 MRPS10 MRPS22 MRPS30 MSI2 MSN MST1R MSX1 MTAP MTMR1 MTNR1A MTSS2 MTURN MTUS1 MUC1 MUC4 MUSK MYADM MYEOV MYH14 MYH9 MYL12A MYL2 MYL9 MYO1E MYOZ2 MYOZ3 MYPN NAB2 NACC2 NAPEPLD NCEH1 NCF1 NCOA3 NCOR2 NDRG1 NEDD4 NEDD4L NEDD9 NEURL1 NEURL3 NF2 NFATC4 NFE2L3 NFIC NFX1 NGF NHSL3 NID2 NIPAL4 NLRC5 NLRP10 NMRAL1 NMT2 NOG NOL4L NOTCH3 NPAS2 NPEPPS NPNT NPR3 NPW NPY4R NR2E3 NR2F2 NR3C1 NREP NRIP1 NRP2 NSMAF NSMF NT5DC2 NTN4 NTPCR NUAK1 NUAK2 NWD1 NXN NXNL2 OPA3 OPN1LW OPN4 OPRK1 OPTC OR1I1 OR1M1 OSBPL5 OTULIN P2RY2 PABPN1 PADI2 PAK4 PALLD PALM PALM2AKAP2 PANO1 PAPPA PAQR7 PARD3 PARP12 PAWR PAX8 PBDC1 PBX1 PBX4 PCBP3 PCED1B PDC PDCD1LG2 PDE10A PDE1C PDE6A PDGFB PDGFRB PDLIM1 PDLIM5 PDP1 PDXK PER2 PFN2 PGBD5 PGM1 PHACTR1 PHF12 PHLDA1 PHLDB1 PHLPP1 PHYKPL PI16 PIK3CG PIK3R1 PIM1 PITPNM2 PKD1L2 PKMYT1 PKP1 PKP2 PLA2G2C PLAC9 PLB1 PLCE1 PLCXD3 PLEKHA2 PLEKHA6 PLEKHA7 PLEKHG3 PLEKHG4B PLK2 PLPP1 PLSCR2 PLXNA1 PLXNA2 PMAIP1 PMEPA1 PMP22 PNMA1 PNMA2 PNPLA3 PNRC1 PODXL POFUT3 POSTN POU2F2 PPARD PPARG PPCDC PPIF PPL PPM1D PPM1H PPP1R14D PPP1R3D PPP1R9B PPP2R1B PPP3CA PPP4R1 PPTC7 PRDM11 PRDM8 PRICKLE2 PRKAG2 PRKCD PRMT2IP PROM1 PROM2 PROSER2 PRPF40A PRR7 PRRC2C PRRX1 PRTG PRUNE2 PSG1 PSG11 PSG2 PSG5 PSG7 PTCD2 PTK2 PTK2B PTP4A3 PTPA PTPN2 PTPN3 PTPRA PTPRO PTTG2 PUS10 PXDN PXN RAB11FIP1 RAB11FIP2 RAB11FIP3 RAB31 RAB3C RAB40AL RALGDS RANBP3L RAP1GAP2 RARRES1 RASA3 RASA4B RASSF3 RASSF5 RBM14 RBM38 RBM47 RBMS2 RC3H2 RCC1 RCOR2 RFFL RFTN1 RGMA RGS2 RGS3 RHOBTB2 RHOBTB3 RHOF RHPN2 RICTOR RIPK2 RLF RNASEH1 RNF115 RNF182 RNF19A RNF43 RNF44 RNLS ROS1 RPEL1 RPL27A RPL39L RPS12 RPS16 RREB1 RUBCN RUNX1 RUSC1 RXRA RYBP S100A10 S100A16 S100A9 S100PBP SACK1A SACK1B SAMD4A SAMD8 SARDH SASH1 SAT1 SATB2 SBK3 SCAND1 SCARB1 SCARB2 SCEL SCGB1A1 SDC2 SDC3 SEMA3F SERHL2 SERINC2 SERP2 SERPINA3 SERPINB5 SERPINH1 SFN SGIP1 SH2B2 SH2D3A SH3BP1 SH3BP2 SHB SHC4 SHISA4 SHISA9 SHISAL1 SHOC1 SIK1 SIM1 SIPA1L2 SIPA1L3 SIRPB1 SIRPB2 SIRPD SIX2 SIX5 SKI SLC10A6 SLC19A1 SLC1A4 SLC20A2 SLC22A15 SLC22A16 SLC25A29 SLC25A5 SLC28A1 SLC29A1 SLC30A1 SLC35D4 SLC35F6 SLC38A11 SLC39A4 SLC44A1 SLC45A4 SLC4A3 SLC4A7 SLC6A6 SLC7A1 SLC8A3 SLC9A7 SLCO3A1 SLIT2 SLMAP SMAD7 SMC4 SMG6 SMIM18 SMN1 SMS SMTN SMURF2 SMYD3 SNAI2 SNTB1 SNTB2 SNX29 SNX9 SORL1 SORT1 SOWAHB SOX2 SOX4 SPANXN1 SPATS2L SPEG SPIDR SPINK4 SPINT2 SPIRE1 SPMIP3 SPNS2 SPNS3 SPOCK2 SPP2 SPRED2 SPRY1 SPTBN2 SPTSSA SQOR SRF SRGAP1 ST3GAL1 ST6GALNAC2 ST6GALNAC5 ST8SIA1 ST8SIA6 STAC2 STAT4 STAT5A STC2 STEAP4 STK3 STK38L STK40 STN1 STXBP5 SULF2 SULT1A2 SULT1A4 SUN1 SUN2 SUPT3H SUSD2 SVIL SYCP2 SYDE2 SYN3 SYNJ2 SYNM SYT2 SYT8 SYTL1 TAB3 TACSTD2 TAF4B TAGLN TANC1 TAX1BP3 TBL1X TBL1XR1 TBX18 TBX3 TCEA1 TCIRG1 TENM2 TFAP2C TFEB TFPI TGFBR2 TGFBR3 TGIF1 TGM2 THADA THRA THRAP3 THUMPD2 THUMPD3 THY1 TIGD6 TIMP4 TINAGL1 TINCR TIPARP TJP2 TK2 TLE3 TLE4 TLX1 TMC1 TMC5 TMEM131L TMEM14C TMEM156 TMEM165 TMEM217 TMEM242 TMEM259 TMEM40 TMEM45B TMEM52B TMEM92 TMTC1 TNC TNFAIP8 TNFRSF10A TNFRSF11B TNPO1 TNS2 TOGARAM2 TOLLIP TOP2B TPBG TPD52L2 TPM2 TPTE TPTEP2-CSNK1E TRAF5 TRAF6 TRAFD1 TRAM2 TRDMT1 TRERF1 TRHDE TRIB1 TRIM16 TRIM47 TRIM55 TRIM56 TRIO TRIOBP TRPC4 TRPM8 TRPS1 TSC22D2 TSPAN1 TSPAN14 TSPAN15 TSPAN2 TSPAN8 TTC39C TTC8 TTLL11 TTYH3 TUBB6 TWF2 TWIST2 TXNRD1 TYMP UACA UBALD1 UBAP1 UBASH3B UGCG UGT1A6 UNC13D UNC5C UPK1B UPK3B UPP1 USH2A UST UTP6 UTRN VAMP3 VANGL1 VAPA VASN VCAN VCL VDAC1 VEGFA VEGFC VEZF1 VGF VGLL3 VGLL4 VIPR1 VPS37B VSNL1 VWA2 WASHC5 WASL WDR1 WDR75 WNK1 WNT10A WNT7A WWC1 WWTR1 XDH XXYLT1 YAP1 ZBED2 ZBTB17 ZBTB18 ZBTB2 ZBTB47 ZBTB7A ZC3H12C ZC3H3 ZCCHC24 ZEB1 ZFAND2A ZFAND5 ZFAT ZFHX4 ZFP42 ZFTA ZIC5 ZNF431 ZNF462 ZNF532 ZNF608 ZNF628 ZNF655 ZNF703 ZRANB1 ZSWIM6 ZXDA ZZZ3
